Gene lists read by software from the paper's tables and supplementary files (Rummagene). Names were converted to human gene symbols, whatever the organism studied; row order is not kept.

Genes (6): FTO METTL14 METTL3 VIRMA WTAP YTHDC1
Column: 13048_2025_Article_1690.nxml-Table_1-Regulators

Paper: PMC12100877
